Paper: PMC9898265
Gene lists read by software from the paper's tables and supplementary files (Rummagene). Names were converted to human gene symbols, whatever the organism studied; row order is not kept.

Column: 12276_2022_915_MOESM3_ESM.xls-Sheet1-Osteoblast_differentiation
Caption: with DEX, as well as those from WT and cdkn1aCas9/sgRNA crispants, at 3, 4, **5**  Supplementary Table S5
Genes (214): ACHE, ACVR1, ACVR2A, ACVR2B, ADAR, AKT1, ALPL, ALYREF, AMELX, AREG, ASF1A, ATF4, ATP5F1B, ATP6AP1, ATRAID, AXIN2, BAMBI, BCAP29, BGLAP, BMP2, BMP3, BMP4, BMP6, BMP7, BMPR1A, BMPR1B, BMPR2, CAT, CBFB, CCDC47, CCL3, CCN1, CCN4, CDK6, CEBPA, CEBPB, CHRD, CITED1, CLEC5A, CLIC1, CLTC, COL1A1, COL6A1, CREB3L1, CRIM1, CTHRC1, CTNNB1, CTNNBIP1, CYP24A1, DDR2, DDX21, DDX5, DHH, DHX9, DLX5, DNAI3, DNAJC13, EPHA2, ESRRA, FASN, FBL, FBN2, FBXO5, FERMT2, FFAR4, FGF2, FGF23, FGFR2, FHL2, FIGNL1, FZD1, GDF10, GDF2, GDPD2, GLI1, GLI2, GLI3, GPNMB, GREM1, GTPBP4, H3-5, HAND2, HDAC4, HDAC7, HEMGN, HGF, HNRNPC, HNRNPU, HOXA2, HSD17B4, HSPE1, IARS1, IBSP, ID3, IFITM1, IFT80, IGF1, IGF2, IGFBP5, IHH, IL6, IL6R, IL6ST, ILK, ITGA11, JAG1, JUNB, JUND, LEF1, LGR4, LIMD1, LOX, LRP3, LRP5, LTF, MAP2K6, MAPK11, MAPK14, MEF2C, MEF2D, MEN1, MRC2, MSX2, MYBBP1A, MYOC, NBR1, NELL1, NF1, NOCT, NOG, NOTCH1, NPNT, NPPC, OSTN, PDLIM7, PENK, PHB1, PPARG, PRKACA, PRKD1, PSMC2, PTCH1, PTH1R, PTHLH, PTK2, RANBP3L, RASSF2, RBMX, RDH14, REST, RIOX1, RORB, RPS15, RRAS2, RRBP1, RSL1D1, RSPO2, RUNX2, SATB2, SEMA4D, SEMA7A, SFRP1, SFRP2, SHH, SHOX2, SIRT7, SKI, SMAD1, SMAD3, SMAD5, SMAD6, SMO, SMOC1, SNAI1, SNAI2, SND1, SNRNP200, SOX11, SOX2, SOX8, SOX9, SP7, SPP1, SUCO, SUFU, SYNCRIP, TCIRG1, TMEM119, TMEM64, TNC, TNF, TNN, TOB1, TP53INP2, TP63, TPM4, TRPM4, TWIST1, TWIST2, TWSG1, UCMA, UFL1, VCAN, VEGFC, WNT10B, WNT11, WNT3, WNT3A, WNT4, WNT7B, WWOX, WWTR1, YAP1, ZHX3

Column: 12276_2022_915_MOESM3_ESM.xls-Sheet1-Osteoclast_differentiation
Caption: with DEX, as well as those from WT and cdkn1aCas9/sgRNA crispants, at 3, 4, **5**  Supplementary Table S5
Genes (93): ANXA2, ATP6AP1, BGLAP, CA2, CAMK4, CARTPT, CCL3, CCN4, CCR1, CD109, CD81, CEBPB, CLDN18, CREB1, CSF1, CSF1R, CTNNB1, DCSTAMP, EFNA2, EPHA2, ESRRA, FARP2, FBN1, FBXW7, FOS, FOXP1, FSHB, FSTL3, GAB2, GLO1, GPC3, GPR137, GPR137B, GPR183, GPR55, GPR68, IFNG, IL12B, IL17A, IL20, IL23A, IL23R, IL4, INPP5D, IREB2, JUNB, KLF10, LILRB1, LILRB3, LILRB4, LRRC17, LRRK1, LTF, MAFB, MAPK14, MITF, MTOR, NOTCH2, OCSTAMP, OSCAR, OSTM1, PAFAH1B1, PIAS3, PIK3R1, POU4F1, POU4F2, PPARGC1B, PRXL2A, RASSF2, SBNO2, SFRP1, SH3PXD2A, SLC9B2, SNX10, SRC, TCIRG1, TCTA, TF, TFE3, TFRC, TLR3, TLR4, TMEM178A, TMEM64, TNF, TNFRSF11A, TNFSF11, TOB2, TRAF6, TREM2, TYROBP, UBASH3B, ZNF675
